Source: Rummagene, which extracts columns of genes from supplementary tables. Genes are given as human symbols even where the study used another organism, and not in the table's order.

Genes (57): NLRC4, PJVK, NLRP2, CASP6, CHMP2A, CYCS, NLRP1, CASP4, CHMP4B, GPX4, IL6, TP63, PYCARD, CHMP3, HMGB1, MEFV, NOD2, IL1B, GZMB, CASP3, CHMP6, BAK1, CASP5, CASP1, BAX, CASP9, GSDMD, GZMA, CHMP7, GSDMA, CASP8, TNF, NLRP7, PLCG1, PRKACA, GSDMC, NLRP6, CHMP2B, TP53, AIM2, IRF2, CD274, P2RX7, IL1A, STAT3, NOD1, SCAF11, NAIP, CHMP4C, ELANE, IL18, TLR4, CHMP4A, GSDME, GSDMB, IRF1, NLRP3
Column: DataSheet1.docx-0-Genes
Caption: Click here for additional data file

Genes (9): PFN2, RBP4, F5, PLEKHS1, PDE9A, APOC1, BATF2, AGT, GAPDH
Column: DataSheet1.docx-2-genes
Caption: Click here for additional data file

Paper: PMC9328384
